Gene lists read by software from the paper's tables and supplementary files (Rummagene). Names were converted to human gene symbols, whatever the organism studied; row order is not kept.

Genes (5): IL6, IL11, IL3, CXCL1, IL17A
Column: 11033_2021_Article_6800.nxml--Cytokine
Caption: occurrence of cytokine storm and subsequent induction of resistance to chemotherapy (Tables 1 and **2**)  Some of chemotherapy drugs involved in cytokines expressionIL-3IL-6IL-8TGF-βOSM*IL-17IL-11CXCL1

Paper: PMC8520341
